Paper: PMC5117530
Gene lists read by software from the paper's tables and supplementary files (Rummagene). Names were converted to human gene symbols, whatever the organism studied; row order is not kept.

Column: 12864_2016_Article_3230.nxml--CD_identifier
Caption: of cell population distances. First, we present the results derived from the meta-analysis of **1**  CD marker signature defined for BM-MSCsCD13CD49cCD49eCD58CD63CD73CD90CD105CD107aCD107bCD140bCD146CD147CD156cCD164CD167bCD213a1CD222CD230CD248CD266CD280CD284CD292CD304CD317CD331CDw210b
Genes (16): CD63, TLR4, LAMP1, BSG, IGF2R, CD248, BST2, TNFRSF12A, NRP1, ADAM10, PRNP, BMPR1A, CD164, MRC2, FGFR1, LAMP2

Column: 12864_2016_3230_MOESM9_ESM.xlsx-Additional_File_9_489_genes-Gene_Name_ENSEMBL; 12864_2016_3230_MOESM12_ESM.xlsx-Additional_File_12-Gene_Symbol
Genes (487): MAGED1, GNA11, PXDN, LMO7, PLS3, KLHL27, DKK3, KIFBP, ENC1, RHOC, SMIM14, DSEL, OLFML3, RCN2, ARHGEF10, PDZD11, ZMAT3, VCL, BAG2, TMTC3, RBMS2, GANAB, UGDH, SDHB, PPP2CB, COL5A2, HIBADH, ASPH, SFT2D1, LAPTM4A, SETD7, GFPT1, EPAS1, GLT8D2, WSB2, CTSL, TAF13, TK2, P3H1, EHD2, TMEM117, P4HA1, NAV1, MRAS, VGLL3, STX2, SSR3, FGFR1, ELOVL1, EVI5, OPTN, BPNT2, NEO1, ANXA2, TCEAL9, MORC4, NPC1, NEDD9, CD63, MXRA7, AJUBA, PHLDA1, PLOD1, GGCX, REXO2, RAB2A, SHMT2, VCAN, DPYSL3, SERPINH1, IGFBP5, GDF15, UBE3C, COL6A3, LARP6, NNMT, SGCB, KDELR3, KDELR2, SMARCA1, ELL2, MPZL1, SRPX2, XPOT, DYNC1LI2, TPST1, PHLDA3, ACTN1, SCPEP1, UNC5B, TUBB2A, LAMC1, SH3RF1, FZD2, PYCR1, JAZF1, TMEM165, GBE1, ISLR, TNC, CDKN2B, SYNC, TPM4, LHFPL6, SEL1L, PSMB5, PHLDB1, KIF1C, CARS1, DCTD, QSOX1, C18orf32, LURAP1L, PDIA6, SLC35B3, TRIO, GPR137B, IGFBP3, IGF2R, CORO1C, FSTL3, PEA15, WWC2, RND3, ZMPSTE24, CAV1, SPARC, PDLIM5, MTX2, ME1, STT3A, RILPL1, COL3A1, ASNS, NID2, WIPI1, MYDGF, HEG1, COPZ2, FHL2, EPS8, MBTPS1, SLC16A4, FNDC3B, EMP2, CDC42EP3, SRPX, PTPRK, CTTN, CCN2, MCFD2, PTS, OSTM1, ATP10D, GSTA4, COL5A1, RCN3, NTM, TLCD3A, BMPR2, TSPAN6, PIP4P2, HSPB8, NXN, MANBAL, PTGR1, HTRA1, TAGLN, PPFIBP1, SPA17, NGRN, APP, THBS2, ADAMTS5, GPNMB, LGALS3, LAMB2, ADGRA2, CLMP, ATRN, TMEM98, SDC4, SH2D4A, TMED10, NDUFA8, DSE, APPL2, SEC23A, GORASP2, GLRB, MAP4, CTSA, GPX8, PDLIM7, MYO6, ARHGEF12, YKT6, IL13RA1, WARS1, FAF2, GTF2IRD1, GOT1, PRNP, BNIP3, OSMR, LRP10, DIXDC1, FAM171A1, P4HB, SNAI2, EXT2, SEC61A1, CAPN2, LGALS3BP, TSLIG3A, GOLM1, TULP3, ITPRIPL2, PKM, PCDH18, SURF4, ERRFI1, RAB32, GINM1, UACA, PSAT1, LRRC42, NT5E, GNS, C1S, GNPDA1, DSP, TPM1, ACVR1, FUCA2, SMURF2, AKTIP, LIMA1, MYH9, ARCN1, PGRMC2, PLXNA1, S100A11, TNFAIP1, RECK, POGLUT3, DACT1, CTNNAL1, DIPK1A, PELO, HNMT, ARID5B, SMPDL3A, LAMB1, CDR2, ANXA5, ILK, LOX, BGN, AFAP1, SERPINF1, EMC7, CRTAP, YAP1, MRC2, CERCAM, TEAD3, BOK, MED8, CLPTM1, CDH13, DPH3, CDC42BPB, UGCG, AVPI1, LTBP2, ELOC, GLB1, CALU, GTF2H5, SLC39A14, CLTA, GLG1, REEP3, TNFRSF12A, NTAN1, RBFOX2, ARF4, TUBG1, SLC61A1, TIGAR, RNH1, DYNLT3, TXLNA, MXRA8, ITGA3, CAP2, SUCLG2, GLT8D1, PLXNB2, FRMD6, RWDD2A, ZCCHC24, SLC25A4, STK17A, ID3, MYOF, CYBRD1, MGAT4B, FERMT2, CNN3, CLPTM1L, SEC24A, HACD3, RRAS2, SMPD1, RRBP1, RGL1, CYB5A, ANKFY1, SLC31A1, CALD1, HERPUD1, CASK, FAP, GAS6, CREB3, ITGA5, ALDH7A1, TUBB6, RCN1, COL12A1, SAR1B, RPS6KA2, MYO1E, FKBP14, RTL8C, FGF7, RRAS, CD248, HCCS, P4HA2, KIF3B, ZDHHC7, PTTG1IP, DUSP14, TPM2, BMPR1A, CDR2L, SDC3, PCYOX1, GPC1, SH3PXD2B, LNPK, RNF170, TNS1, NMT2, PXDC1, PLA2G15, IER3IP1, RRAGC, PARVA, SLC2A10, CCND1, TIMP1, UBE2E2, MYO1D, DDR2, SH3PXD2A, DAP, BECN1, TMEM267, FZD7, HEXA, DSTN, PRR16, FSTL1, CRISPLD2, MT1E, CLTB, TSPAN5, ARSJ, TUSC3, TNFAIP6, VEGFC, GTF2E2, LAMP1, LRP12, BBS4, ANO10, TPBG, C5orf15, GRN, NPTN, CAVIN3, BAG3, DLG5, MTCH2, LMCD1, CCL2, SERPINE1, GOLGA2, HEXB, SORT1, DIP2C, KANK2, TFG, TRAM2, MCOLN1, SNX7, LPAR1, PLOD2, SEMA3C, TMEM184B, IARS1, GJA1, SLC39A7, COL4A2, STX12, CKAP4, ZNF532, VAMP3, UAP1, LOXL2, CTTNBP2NL, C1R, MMP2, MOCS2, THY1, EMC1, MARCKS, MAP2K1, PTPRM, ANTXR1, COL4A1, LASP1, WWTR1, UBTD2, LAMA4, DCPH1, ADH5, ASAP2, ADAM9, COPG1, CLIC4, WFS1, TRAK2, SLC1A1, SLC1A5, RPS27L, FAM50A, POSTN, MAP4K4, LRP11, PLOD3, ACO1, RAB31, PDZRN3, PDIA4, PDGFRB, LGALS1, DDAH1, TTL, NRP1, SCARB2, BAMBI, CTSB, CSRP1, WDR1, RNASE4, NUPR1, TMEM47, SLC9D1, SLC35B2, OAT, CLTC, PTPN21, STS, PGM3, GPC4, DBN1, SEC31A, CAVIN1, ARSB, C6orf89, FTL, COPS7A

Column: 12864_2016_3230_MOESM9_ESM.xlsx-Additional_File_9_489_genes-TFs_or_CDs
Genes (15): BMPR1A, MRC2, CD63, ITGA5, CD36, LAMP1, IGF2R, TNFRSF12A, TF, CD248, PRNP, NRP1, FGFR1, NT5E, THY1

Column: 12864_2016_3230_MOESM9_ESM.xlsx-Additional_File_9_489_genes-Ensembl_GeneID; 12864_2016_3230_MOESM12_ESM.xlsx-Additional_File_12-ENSEMBL
Genes (485): FAM171A1, COPG1, WFS1, CAV1, GARS1, MAP4, LRP11, LAPTM4A, GSTA4, TMEM165, AFAP1, PDZRN3, SFT2D1, TSPAN5, TNC, PGM3, NTAN1, LAMB1, CLTC, MED8, PXDC1, RCN2, BOK, FGFR1, TUSC3, AKTIP, FSTL1, MOCS2, GLB1, STX12, PLOD3, CASK, SLC35B2, SLC39A14, RECK, KLHL27, MYOF, AVPI1, PGRMC2, SDC3, DKK3, FRMD6, VAMP3, RHOC, RWDD2A, GLRB, CD248, WSB2, OSMR, DPYSL3, CCND1, MAP2K1, IARS1, XPOT, SEC23A, PHLDA1, COPS7A, KANK2, NNMT, HCCS, SLC2A10, LMO7, UGCG, ITGA3, HEXA, FAF2, SNAI2, PLA2G15, BMPR2, CORO1C, THBS2, TMEM117, ACTN1, CLMP, MRC2, ASNS, ELL2, BECN1, RPS27L, TSLIG3A, LAMB2, PHLDB1, TTL, ARID5B, PTGR1, GOLM1, TIGAR, UACA, DIP2C, DPH3, IL13RA1, RAB32, BMPR1A, GNA11, TK2, SLC1A1, EMP2, CTTN, LRRC42, CAVIN1, OLFML3, RRAS, ARCN1, UNC5B, GLT8D2, OAT, SERPINF1, PEA15, KIF3B, SUCLG2, YKT6, TLCD3A, MYO1D, COL4A2, RPS6KA2, GLT8D1, TRAK2, BBS4, QSOX1, PSAT1, RRAS2, FSTL3, NT5E, CREB3, GPX8, SLC39A7, GGCX, AJUBA, UBTD2, PHLDA3, STX2, GBE1, PDIA4, MT1E, TRAM2, MXRA7, SMPD1, LRP12, ARHGEF10, COL4A1, FAM50A, HERPUD1, ANTXR1, TMEM184B, CKAP4, PDGFRB, LASP1, VGLL3, CLIC4, ID3, RBFOX2, RILPL1, C6orf89, ACO1, SAR1B, TMED10, GRN, COL5A1, SLC16A4, C1S, TEAD3, SURF4, COL6A3, TNFAIP1, LOX, CD63, POGLUT3, SYNC, PTTG1IP, VCAN, CLTB, UGDH, MBTPS1, GOLGA2, PELO, LURAP1L, GOT1, JAZF1, CDR2L, DDR2, C18orf32, CLTA, SERPINE1, CSRP1, RCN1, NAV1, PPP2CB, GINM1, SHMT2, CTSA, ITGA5, IGFBP5, SGCB, NPTN, RND3, CLPTM1, HSPB8, RRBP1, SEC24A, LPAR1, HNMT, DIXDC1, RNH1, PLXNB2, LNPK, BNIP3, STT3A, ANKFY1, TPM4, HACD3, PLOD2, BAMBI, GTF2IRD1, RGL1, ATRN, COL12A1, LRP10, SEL1L, SH3PXD2B, DBN1, SNX7, LGALS3BP, HTRA1, PARVA, PLS3, SLC35B3, FZD2, ELOVL1, TMEM47, VCL, TAGLN, TNFAIP6, P4HA1, GANAB, CALD1, SH2D4A, MYH9, SLC31A1, NGRN, UAP1, SORT1, ELOC, C5orf15, TIMP1, SEMA3C, PCYOX1, THY1, TFG, RAB2A, DYNLT3, ME1, GTF2E2, MGAT4B, NDUFA8, ISLR, TULP3, MANBAL, CRISPLD2, NUPR1, OPTN, PTPRM, GLG1, PPFIBP1, CALU, ZMPSTE24, CDH13, RRAGC, MRAS, GPC4, PCDH18, PRNP, SEC31A, COL3A1, CCN2, WWC2, DDAH1, PYCR1, FKBP14, CYB5A, TUBB2A, CRTAP, SPA17, DACT1, EPS8, NXN, MYO1E, CTNNAL1, MCFD2, CCL2, NTM, GPC1, SH3RF1, CYBRD1, RAB31, TNS1, NRP1, PIP4P2, ILK, LTBP2, P4HB, ALDH7A1, MYDGF, ERRFI1, POSTN, LMCD1, LIMA1, HIBADH, ZCCHC24, BPNT2, ZDHHC7, SMPDL3A, CTSB, UBE3C, C1R, GPR137B, IER3IP1, APP, TMEM98, FTL, SARS1, EXT2, MCOLN1, S100A11, GNS, ADH5, EPAS1, NEDD9, GAS6, NEO1, PDZD11, ASAP2, IGF2R, MYO6, SH3PXD2A, NPC1, SRPX2, SLC61A1, GNPDA1, RNF170, LAMC1, EMC7, HEXB, GPNMB, PTPN21, BGN, EVI5, WDR1, MPZL1, SPARC, MTCH2, SMIM14, SCARB2, DSTN, ARF4, MMP2, LGALS1, TPM1, EHD2, TSPAN6, CARS1, WIPI1, SDHB, MAP4K4, STS, CDKN2B, SDC4, DSP, ANXA2, FHL2, LGALS3, TRIO, STK17A, CTSL, ARSJ, DCTD, MORC4, GFPT1, VEGFC, ATP10D, PLXNA1, PSMB5, DAP, LAMA4, TNFRSF12A, KDELR3, MTX2, SRPX, DYNC1LI2, CNN3, NMT2, TUBG1, SLC25A4, DIPK1A, GORASP2, LAMP1, SMARCA1, P4HA2, CERCAM, P3H1, ZNF532, LOXL2, ARHGEF12, FZD7, ARSB, REXO2, TMEM267, SCPEP1, FERMT2, SLC9D1, TUBB6, ADAMTS5, PKM, ANXA5, RBMS2, TPST1, GDF15, ANO10, TPM2, LHFPL6, PDLIM5, TAF13, WWTR1, BAG2, TXLNA, SERPINH1, EMC1, CDC42BPB, CTTNBP2NL, MAGED1, SLC1A5, TMTC3, ITPRIPL2, CDC42EP3, CAPN2, SEC61A1, WARS1, GJA1, CAVIN3, COL5A2, KDELR2, BAG3, NID2, TPBG, PTPRK, HEG1, PLOD1, KIF1C, APPL2, FUCA2, ZMAT3, DSE, IGFBP3, DSEL, TCEAL9, ADGRA2, CAP2, PDIA6, PDLIM7, RTL8C, CDR2, DLG5, OSTM1, SMURF2, FAP, ASPH, PXDN, PTS, SETD7, LARP6, COPZ2, FNDC3B, RCN3, UBE2E2, DCPH1, KIFBP, ADAM9, MXRA8, REEP3, YAP1, SSR3, FGF7, PRR16, ENC1, CLPTM1L, ACVR1
